Gene lists read by software from the paper's tables and supplementary files (Rummagene). Names were converted to human gene symbols, whatever the organism studied; row order is not kept.

Genes (95): AARD, ADAMTS19, ADRA2C, AHNAK2, APOE, BCL2L10, BST2, C7, CBLN4, CCDC74B, CCN5, CD24, CDH13, CLDN10, CLEC4M, CRABP2, CSF3R, CTNNAL1, CYP1B1, DDIT4, DKK1, DPP6, EMP2, EMX2, EPHX1, ESR1, FHL2, FXYD5, GNG11, HOXA10, HOXA11, HOXD11, HS3ST1, HSP90AB1, HTR2B, IGF1, IGF2, IGFBP5, ISOC1, JUNB, LEFTY2, MASP1, MT-ND2, MT-ND3, MT-ND4, NFKBIA, PAGE4, PAMR1, PCSK1N, PKIB, PLA2G7, PLAAT3, PLAT, PRELP, RAMP1, RBP1, RORB, RPL13, RPL14, RPL18, RPL18A, RPL23, RPL36, RPL39, RPL41, RPL5, RPLP0, RPS12, RPS13, RPS14, RPS15, RPS23, RPS25, RPS28, RPS29, RPS3, RPS7, RPS8, RPSA, S100A10, SLC2A12, SOCS2, SPOCD1, SPRR2F, ST6GAL2, STAR, STRA6, TCF21, TFAP2C, TGM2, TUBA3D, TUBA3E, TUBB2B, ULK4, WNT2
Column: 13073_2021_922_MOESM8_ESM.xlsx-DGE_Ovarian_stroma_cells-Unnamed_6

Genes (214): ABHD17A, ACP5, ACTG2, ADGRG1, ADGRG3, ADRB2, AFAP1L2, AKAP5, AKR1C3, AREG, ASB2, BATF, BPGM, BTN3A1, C11orf21, C1orf21, CAPG, CCL3, CCL4, CCL4L2, CCR7, CD27, CD300A, CD38, CD4, CD40LG, CD7, CD79B, CD8A, CD8B, CHI3L2, CIMIP2B, CLEC7A, CLIC3, CLNK, CMC1, CORO1B, CRADD, CST7, CTBP2, CTLA4, CTSW, CX3CR1, CXXC5, CYBA, DDX5, DENND6B, DNPH1, DUSP4, ENC1, ENTPD1, ETV7, F5, FCER1G, FCGR3A, FGFBP2, FGR, FOXP3, GADD45A, GK5, GNLY, GPR183, GPR65, GSAP, GSTP1, GZMB, GZMH, GZMM, H3-3A, HACD1, HAVCR2, HIPK2, HLA-C, HLA-E, HOPX, HSH2D, ICA1, IER2, IFITM10, IKZF4, IL1R2, IL2RA, IL2RB, IL6R, IL7R, ITGA1, ITGB2, KIR2DL4, KLRB1, KLRC1, KLRC2, KLRD1, KLRF1, KLRG1, KRT81, KRT86, LAIR2, LAT2, LAYN, LDB2, LIF, LITAF, LMCD1, LYAR, MAFF, MAL, MBP, MLC1, MPST, MT-ATP6, MT-CO2, MYOM2, NCF4, NCOR2, NCR3, NINJ2, NKG7, NOP53, NPW, OSBPL5, OTUD7B, PATL2, PCDH9, PLAC8, PLEK, POU2F2, PRF1, PRSS23, PTP4A3, PTPN12, PTTG1, PVALB, PYHIN1, RGS16, RHOBTB3, RPL10, RPL11, RPL12, RPL13, RPL13A, RPL14, RPL17, RPL18, RPL18A, RPL19, RPL21, RPL23A, RPL3, RPL30, RPL31, RPL32, RPL34, RPL35A, RPL36, RPL36A, RPL37, RPL38, RPL5, RPL9, RPLP2, RPS10, RPS11, RPS12, RPS13, RPS14, RPS15A, RPS16, RPS17, RPS18, RPS21, RPS23, RPS25, RPS27, RPS27A, RPS28, RPS29, RPS6, RPS8, RTKN2, S1PR5, SERINC5, SH2D1B, SIRPG, SLC16A3, SOST, SPON2, SPRY1, SRGAP3, TBC1D4, TBX21, TEX30, TMIGD2, TNFRSF18, TNFRSF4, TNFRSF9, TNFSF13B, TPST2, TPT1, TRAF1, TRAF3, TTC16, TTC38, TYROBP, UBALD1, VDR, VNN2, WFDC2, WIPF3, XCL1, XCL2, ZBED2, ZEB2, ZNF683, ZNF90
Column: 13073_2021_922_MOESM8_ESM.xlsx-DGE_T_and_NK_cells-Unnamed_6

Genes (274): A2M, ACP5, ADAM19, AIF1, AK5, AKAP6, AKR1B1, ANKDD1B, ANPEP, ANXA1, AP1S2, APOBEC3A, APOC1, APOE, AQP10, ARHGAP10, ARL4A, ASIC4, ATP1B1, ATP5MJ, ATP6V0D2, BACE2, BBLN, BCL2A1, C11orf21, C1QA, C1QB, C1QC, C2, CACNA2D2, CADPS, CALB2, CALM2, CALR, CCL2, CD109, CD48, CD52, CD55, CD63, CD68, CD74, CD79B, CD81, CDH23, CDK15, CDKN1C, CFL1, CFP, CHI3L1, CHIT1, CLEC4E, CLEC5A, CORO1A, COTL1, COXFA4L3, CPA3, CREG1, CST6, CSTA, CSTB, CTSB, CTSC, CTSD, CTSG, CTSK, CTSL, CTSS, CYFIP2, CYTIP, DAB2, DCSTAMP, DGKI, DHRS9, DMRT2, DPP4, DUSP1, EEF1A1, EFHD2, EMP1, ENO1, ENPP3, EXT1, F2R, FABP4, FAIM, FCER1G, FCGR2A, FCGR3A, FCMR, FCN1, FGR, FOLR2, FOS, FPR2, FPR3, FTL, GAL, GAPDH, GATA2, GFI1B, GLUL, GPBAR1, GPC4, GPNMB, GPR34, GRAP2, GRIA3, H3-3A, HDC, HEXA, HLA-DMA, HLA-DMB, HLA-DPA1, HLA-DPB1, HLA-DQA1, HLA-DQB1, HMGA1, HMGB2, HPGD, HSD3B7, ICAM3, IFITM2, IL1R2, IL33R, IL4I1, IL7R, IL9R, ITGA2, ITGA3, ITGB5, JAML, KCNH2, KCNN4, KIT, LAIR1, LAT, LAX1, LDHA, LGMN, LILRA1, LILRA5, LILRB2, LIMD2, LIPA, LPL, LST1, LXN, LYZ, MAF, MAOB, MAP1A, MARCKS, MARCKSL1, MATK, MEGF9, MGST1, MMP19, MMP7, MMP9, MNDA, MRPL12, MS4A4A, MSR1, MTDH, MYO1D, MYO1G, NAP1L1, NHP2, NIBAN2, NME1, NPC2, NTRK1, NUPR1, OLR1, PABPC1, PDCD5, PFDN5, PFN1, PGAM1, PGAP4, PKIB, PKM, PLA2G1B, PLAC8, PLD3, PLTP, PPA1, PPIA, PSAP, PTPRC, RAB27B, RAB37, RAB7B, RANBP1, RGS1, RGS13, RGS2, RHOB, RIPOR2, RNASE1, RPL18A, RPL21, RPL26, RPL32, RPL34, RPL35A, RPL36A, RPL37A, RPL39, RPL41, RPL7, RPLP0, RPS13, RPS17, RPS19, RPS24, RPS26, RPS27, RPS28, RPS3A, RPS9, RPSA, S100A10, S100A12, S100A4, S100A6, S100A8, S100A9, SAT1, SDC2, SDC3, SDF2L1, SELENOP, SELL, SERBP1, SERPINA1, SH3BGRL3, SIGLEC15, SLC16A3, SLC18A2, SLC38A11, SLC39A8, SLC45A3, SLC9B2, SLCO2B1, SNRPG, SPARC, SPN, SPOCD1, SPP1, SRM, ST8SIA6, STK17B, SVOPL, SYTL1, TCF7L2, TESC, TESPA1, THBS1, TIMP3, TKT, TM4SF19, TPSAB1, TPSB2, TPSD1, TREM2, TYMP, UTS2, VCAN, VNN1, VSIG4, VSIR, YWHAH
Column: 13073_2021_922_MOESM8_ESM.xlsx-DGE_Myeloid_and_Mast_cells-Unnamed_6

Genes (92): BANK1, BTG1, CCR7, CD37, CD52, CD59, CD63, CD74, CREB3L2, CRELD2, DERL3, DNAJB9, DNAJC1, ERLEC1, FCMR, FKBP11, FKBP2, GSTP1, HLA-DQA1, HLA-DQB1, HLA-DQB2, HLA-DRA, HLA-DRB1, HLA-DRB5, HSP90B1, IRF8, ITM2C, JCHAIN, JSRP1, KDELR1, KDELR2, LAPTM5, LMAN1, LTB, MANF, MARCHF1, MS4A1, MYDGF, MZB1, NUCB2, PDIA6, PRDM1, PRDX4, RIPOR2, RPL10A, RPL11, RPL12, RPL13, RPL13A, RPL15, RPL19, RPL21, RPL23A, RPL26, RPL30, RPL31, RPL32, RPL36, RPL37, RPLP2, RPN2, RPS15A, RPS21, RPS23, RPS25, RPS27, RPS27A, RPS28, RPS29, RPS3, RPS6, RPS8, RRBP1, SCIMP, SDC1, SDF2L1, SEC11C, SEL1L, SELENOK, SELENOM, SELENOS, SELL, SPCS1, SPCS3, SSR3, SSR4, TENT5C, TNFRSF17, TRAM1, TXNDC15, VKORC1, XBP1
Column: 13073_2021_922_MOESM8_ESM.xlsx-DGE_B_cells-Unnamed_6

Genes (191): ABI3, ACTG1, AIF1, AIM2, ALDOA, ALOX5AP, ANPEP, APOL1, APOL3, AREG, ASB2, BATF3, BCL11A, BLNK, BTG1, BTLA, C12orf75, C1QA, C1QB, C1QC, C1orf162, C1orf54, CA2, CADM1, CALM3, CAMK1, CAPG, CD163, CD1A, CD207, CD74, CD9, CEBPD, CFP, CKLF, CLEC10A, CLEC4C, CLEC4E, CLEC5A, CLEC9A, CLIC3, CLNK, COXFA4L3, CPNE3, CPVL, CREM, CST3, CSTA, CXCL16, CXCR3, CYB561A3, DERL3, DGAT2, DNASE1L3, DUSP1, EGLN3, EIF1, FBXO27, FCER1A, FCGBP, FCGR2B, FCN1, FTH1, GAPDH, GLUL, GNAO1, GPM6B, GPR84, GZMB, HCST, HLA-B, HLA-DMA, HLA-DOB, HLA-DPA1, HLA-DPB1, HLA-DQA1, HLA-DQB1, HLA-DRA, HLA-DRB1, HLA-DRB5, HPGDS, ICAM3, IDO1, IFITM3, IL13RA1, IL3RA, IRF7, IRF8, ITM2C, JCHAIN, JUNB, KLF4, LACC1, LAMP5, LGALS1, LGALS2, LILRA4, LRRC26, LSP1, LYZ, MAP1A, MCL1, MIF, MMP14, MMP9, MRC1, MS4A7, MT-ND3, MT2A, MYBL2, MZB1, NAAA, NDRG2, NEK8, NIBAN3, NLRP3, NUDT14, PACSIN1, PDLIM7, PFN1, PKM, PKP2, PLAC8, PLAU, PLCD1, PLEK2, PMEPA1, PNRC1, PPM1N, PPP1R14B, PPT1, PRDX1, PTCRA, PTPRS, RAB7B, REL, RGCC, RGS2, RHEX, RHOB, RHOH, RUNX3, RXRA, S100A10, S100A11, S100B, SAMSN1, SAT1, SCAMP5, SCT, SEMA4C, SHD, SHISA4, SHTN1, SIRPA, SLA2, SLAMF7, SLC12A5, SLC15A4, SLC16A3, SLC24A4, SLC44A2, SMAP2, SMIM5, SMPD3, SNX22, SNX3, SRGN, STK17A, SUSD3, SYTL1, TACSTD2, TCF4, TCL1A, TMEM14A, TMIGD2, TMSB4X, TNFRSF9, TOX, TPI1, TRAF4, TSPAN13, UGCG, VAC14, VASP, VAV3, VSIG4, WDFY4, XCR1, ZFAND5, ZFAT
Column: 13073_2021_922_MOESM8_ESM.xlsx-DGE_Dendritic_cells-Unnamed_6

Genes (476): ABO, ACY3, ADIRF, ADRA2C, AGR3, AGT, AHR, AKAP12, AKAP14, AKR1C3, ALDH3B2, ALKAL2, AMN, ANKRD66, ANXA4, ANXA9, APCDD1, APOA1, ARNT2, ASS1, ATF3, ATP10B, ATP5ME, BAMBI, BBOX1, BCAM, BEX1, BMP7, BNIP3, BST2, BTC, BTF3, C11orf97, C19orf33, C1QTNF3, C1orf226, C3, C6, CA12, CA14, CA4, CACNA2D3, CADM1, CADM3, CALHM6, CALML5, CATSPERD, CAV1, CCDC17, CCDC3, CCDC78, CCDC80, CCDC81, CCL2, CCL28, CCNA1, CD22, CD24, CD74, CD81, CDH11, CDH16, CDHR4, CDKN2A, CDKN2C, CERS6, CFAP157, CFAP276, CFAP52, CFAP73, CFB, CHL1, CHST1, CHST8, CIBAR2, CIMIP1, CKB, CLDN10, CLDN11, CLDN16, CLDN5, CLDN6, CLDN7, CLGN, CLU, COBLL1, COL12A1, COL1A1, COL1A2, COL3A1, COL4A4, COL5A2, COL6A1, COL6A2, COL9A2, COLGALT2, COTL1, COXFA4L2, CRABP2, CRH, CRIP1, CRISP3, CROCC2, CSRP2, CTHRC1, CTSK, CXCL14, CXCL17, CYB5R2, CYP27A1, CYP4A11, CYP4B1, CYP4X1, CYYR1, DAPL1, DBI, DCDC2, DCDC2B, DCLK1, DDR2, DEFB1, DEGS2, DEPTOR, DKK1, DLEC1, DLX5, DNAAF1, DNAH10, DNAH12, DNAH5, DNAI2, DNER, DOK5, DONSON, DPP4, DPYSL5, DRC11, DTHD1, DUSP6, DYNC1I1, DYNLT5, ECRG4, EDF1, EDN3, EDNRB, EEF1D, EGFL7, EGLN3, EHF, EIF1, EPCIP, ERAP2, ERBB3, ERBB4, ERICH3, ESR1, ETV3L, FAM216B, FAT1, FAU, FBXO2, FGF17, FGL2, FILIP1L, FKBP1B, FMOD, FN1, FOLR1, FOLR3, FOXB1, FOXD1, FRZB, FTH1, FTL, FXYD1, FXYD2, FXYD3, FXYD4, GAP43, GAPDH, GAS6, GDF10, GDPD2, GFAP, GFRA1, GJA1, GJA5, GLDC, GLI3, GPC3, GPNMB, GPT, GRIA1, GSTA3, H3-3A, H3-3B, HBA1, HBA2, HBB, HEPN1, HIPK2, HLA-DMA, HLA-DOA, HLA-DPA1, HLA-DPB1, HLA-DQA1, HLA-DQA2, HLA-DQB1, HLA-DRA, HLA-DRB1, HLA-DRB5, HMGCS2, HNF1B, HOATZ, HOXA10, HOXA9, HOXD10, HOXD9, HP, HTR2B, HTR3A, IDO1, IFI27, IFI6, IFITM3, IGFBP7, IL13RA2, ISG15, ISM2, KCNJ15, KCNJ6, KCNK15, KIF1A, KIF5C, KITLG, KLHDC8A, KLK5, KLK7, KLK8, KRT17, KRT6A, KYNU, LAMC1, LCN2, LDLRAD1, LDOC1, LGALS1, LGALS3, LGI1, LGR5, LHFPL6, LHX1, LHX9, LIPC, LRRC46, LRRC55, LRRC61, LTBP4, LUM, LY6G6C, LYNX1, LYPD2, MAGEC2, MAL, MAP3K19, MARCKS, MECOM, MEST, MET, MIA, MIF, MLC1, MLLT11, MMP1, MMP11, MMP2, MMP7, MRLN, MS4A8, MSANTD1, MSI2, MSLN, MSMP, MSX1, MSX2, MT1E, MT1G, MT1H, MT3, MTCH1, MUC1, MUC16, MX1, MXRA8, MYCN, MYO1B, MZT2A, NBEAL1, NCKAP5, NCOR2, NEBL, NHERF2, NKX6-1, NOS1AP, NPTX2, NR2F1, NREP, NTRK2, NTS, NUPR1, NUPR2, NXNL2, OAS1, OBP2A, OBP2B, ONECUT2, OTX2, OVGP1, PAEP, PALM3, PAX2, PAX3, PCOLCE, PCOLCE2, PCP4, PCSK1, PCSK1N, PGR, PHYHIPL, PI3, PLAAT4, PLAGL1, PLK2, PLLP, PODXL, POU2F3, POU3F2, POU3F3, PPP1R17, PRAC1, PROM2, PROX1, PRRX1, PRSS1, PRSS2, PRSS21, PTGDS, PTGS1, PTH2R, PTMA, PTPRZ1, RAB3C, RFX4, RHOBTB3, RIC3, RIIAD1, ROPN1L, RPL10, RPL10A, RPL12, RPL13A, RPL15, RPL18, RPL19, RPL21, RPL23A, RPL26, RPL27A, RPL29, RPL30, RPL31, RPL32, RPL34, RPL35, RPL36A, RPL36AL, RPL37, RPL38, RPL4, RPL41, RPL7, RPL7A, RPL8, RPL9, RPLP0, RPLP1, RPLP2, RPP25, RPS10, RPS12, RPS13, RPS17, RPS20, RPS25, RPS27A, RPS29, RPS3, RPS3A, RPS4X, RPS6, RPSA, RUNX1T1, S100A10, S100A4, S100B, SBSPON, SCGB1D1, SCNN1D, SCUBE2, SERF2, SERPINA5, SEZ6L, SFTPD, SLC26A7, SLC30A8, SLC34A2, SLC35F1, SLC7A11, SMIM22, SMIM24, SMS, SNTN, SOD3, SOX11, SOX17, SOX2, SOX4, SPATA18, SPINK1, SPON1, SRD5A2, ST14, ST6GALNAC1, STC1, STMN2, STOML3, SYT8, SYTL3, TACSTD2, TAGLN3, TBX2, TEKT1, TESC, TFPI2, TGFBI, THEMIS2, THRSP, TMEM101, TMEM125, TMEM190, TMEM233, TMEM37, TMEM59L, TMPRSS4, TNNT2, TOMM20, TPPP3, TRIL, TUBA4B, UCP2, UNC5B, USP53, VCAN, VSIG2, VTCN1, VTN, WDR38, WIF1, WLS, WNT5A, WNT7A, XKR4, ZFAT, ZIC3, ZNF486, ZNF536
Column: 13073_2021_922_MOESM8_ESM.xlsx-DGE_Tumour_cells-Unnamed_6

Genes (221): ACKR3, ADGRG5, ADORA3, ADRB2, ALOX5, ANGPT2, ANXA1, AXL, BMP2, BMP7, BTLA, C3, C5AR1, CADM1, CADM3, CCL2, CCL21, CCL3, CCL3L3, CCL4, CCL5, CCR1, CCR10, CCR6, CD1D, CD2, CD28, CD40, CD40LG, CD44, CD46, CD47, CD52, CD55, CD6, CD72, CD74, CD99, CDH1, CLEC2B, CMKLR1, COL10A1, COL11A1, COL12A1, COL13A1, COL14A1, COL15A1, COL16A1, COL18A1, COL1A1, COL1A2, COL21A1, COL26A1, COL27A1, COL2A1, COL3A1, COL4A1, COL4A2, COL4A4, COL4A5, COL5A1, COL5A2, COL5A3, COL6A1, COL6A2, COL6A3, COL6A6, COL8A1, COL8A2, COL9A2, COL9A3, COPA, CSF1, CSF1R, CX3CR1, CXADR, CXCL10, CXCL12, CXCL17, CXCL2, CXCL8, CXCR3, CXCR6, DLK1, DLL1, DLL4, DPP4, DSC2, DSG2, EFNA1, EFNA3, EFNA4, EFNA5, EFNB2, EGFR, EPHA2, EPHA4, EPHB1, EPHB2, EPHB3, EPHB4, EPHB6, ERBB4, EREG, ESAM, F10, F11R, FAM3C, FAS, FBN1, FGF1, FGF17, FGF18, FGF2, FGF7, FGFR1, FGFR2, FLT1, FLT3, FLT4, FN1, FPR3, FZD6, GDF11, GRN, HLA-C, HLA-DPB1, HLA-DRB1, HLA-E, HLA-F, ICAM1, ICAM2, ICAM3, IDE, IFNG, IGF1, IGF2, IL15, IL1B, IL6, INHA, JAG1, JAM2, JAM3, KDR, KLRB1, L1CAM, LAIR1, LAMC1, LAMP1, LGALS9, LGR4, LGR5, LILRA4, LRP5, LRP6, LTBR, MDK, MERTK, MIF, NAMPT, NCR3, NOTCH1, NOTCH2, NOTCH3, NOTCH4, NRP1, NRP2, PDCD1, PDGFA, PDGFB, PDGFRA, PDGFRB, PECAM1, PGRMC2, PLA2G2A, PLAUR, PLD2, PLXNB1, PLXNB2, PODXL, PROS1, PTGER3, PTGIR, PTN, PTPRC, RSPO3, SCGB3A1, SELL, SELP, SEMA4A, SIRPA, SPN, SPP1, TBXA2R, TEK, TFRC, TGFB1, TGFB2, TGFB3, THBS1, THY1, TIMP1, TNC, TNF, TNFRSF10B, TNFRSF11B, TNFRSF13C, TNFRSF17, TNFRSF1A, TNFRSF1B, TNFSF10, TNFSF12, TNFSF14, TYRO3, VCAM1, VEGFA, VTN, WNT2B, WNT4, WNT5A
Column: 13073_2021_922_MOESM13_ESM.xlsx-CellPhoneDB_output_7_patients-Unnamed_4
Caption: from our 7 patients retained 81,893 significant interactions between the different clusters (Additional file **13**)  Additional file 13: Table S11. CellPhoneDB output: list of interactions between cell phenotypes from 7 patients

Genes (198): ACKR1, ACKR4, ADGRE5, ADRB2, ALCAM, ALOX5AP, ANGPT1, ANTXR1, APP, AREG, ARF1, AXL, BAG6, BMP2, BMP4, BMP7, BST2, C3AR1, CADM1, CCL14, CCL18, CCL20, CCL23, CCL28, CCL4L2, CCR1, CCR10, CCR2, CCR5, CCR7, CD22, CD24, CD34, CD38, CD40LG, CD44, CD47, CD58, CD83, CD86, CELSR2, CKLF, CLEC2D, COLEC12, COPA, CSF1, CX3CL1, CXCL12, CXCL16, CXCR3, CXCR4, DAG1, DLK1, DLL4, DPP4, DSC3, DSG2, EFNA3, EFNA4, EFNA5, EFNB1, EFNB2, EFNB3, EGFR, ENTPD1, EPB41L1, EPHA2, EPHA4, EPHB1, EPHB2, EPHB3, EPHB4, ERBB4, ESAM, FAM3B, FAM3C, FAS, FASLG, FGF7, FGFR1, FGFR2, FGFRL1, FLT1, FLT3LG, FLT4, FPR1, FPR3, FZD1, FZD2, FZD3, FZD4, FZD8, GAS6, GDF11, GHRL, GPR35, GRN, HAVCR2, HBEGF, HEBP1, HLA-E, HRH1, ICOS, IDE, IGF1R, IGF2R, IL10, IL15, IL15RA, IL1B, IL1RN, IL6, INHBA, INHBB, ITGAL, JAG1, JAG2, JAM3, KDR, KLRC1, KLRC2, KLRF1, KLRG1, L1CAM, LCK, LGR6, LILRB1, LILRB2, LILRB4, LRP1, LTB, LTBR, MARCO, MET, MIF, MRC1, MRC2, NCAM1, NOTCH1, NOTCH2, NOTCH3, NOTCH4, OGN, OSM, P2RY6, PDGFC, PDGFD, PDGFRA, PDGFRB, PGF, PILRA, PLXND1, PTGER4, PTN, PTPRK, PTPRS, RARRES2, ROR1, ROR2, RPS19, RSPO3, SELL, SELPLG, SEMA3A, SEMA3C, SEMA3F, SEMA4C, SEMA4D, SEMA6D, SIGLEC1, SIGLEC10, SIRPA, SIRPG, SLAMF1, SLC1A5, SLC7A1, SMO, SORL1, SORT1, SPN, TEK, TGFB1, TGFBR3, TNFRSF10D, TNFRSF12A, TNFRSF14, TNFRSF1A, TNFRSF1B, TNFRSF25, TNFSF10, TNFSF13B, TYRO3, VEGFA, VEGFB, VEGFC, WNT4, WNT5A, XPR1
Column: 13073_2021_922_MOESM13_ESM.xlsx-CellPhoneDB_output_7_patients-Unnamed_5

Genes (36): AIF1, BGN, CD19, CD1C, CD207, CD24, CD3D, CD3E, CD3G, CD68, CD79A, CD79B, CLDN5, CLEC9A, CMA1, COL1A1, COL1A2, CPA3, DCN, DLK1, EPCAM, FOXL2, KLRC1, KLRC3, KRT18, LYZ, MARCO, MS4A2, NCAM1, NCOR2, NCR1, PAX8, PECAM1, POSTN, STAR, VWF
Column: 13073_2021_922_MOESM4_ESM.xlsx-Blad1-Unnamed_1
Caption: the dataset was set to 20 based on an elbow plot of the first **4**  Additional file 4: Table S3. List of marker genes used for major cell type classification with Entrez Gene and PMID

Paper: PMC8268616 (part 2 of 2)
